Paper: PMC7794288
Gene lists read by software from the paper's tables and supplementary files (Rummagene). Names were converted to human gene symbols, whatever the organism studied; row order is not kept.

Column: 41598_2020_80326_MOESM1_ESM.docx-0-Gene_Symbol
Caption: CD90 and CD105 were evaluated. Chromosomal stability was assessed by karyotype (Supplementary data – **Methods**)  Supplementary Information
Genes (5): ANGPTL1 ANGPTL2 HGF IL1B VEGFA
